Gene lists read by software from the paper's tables and supplementary files (Rummagene). Names were converted to human gene symbols, whatever the organism studied; row order is not kept.

Genes (9): ERBB4, FBXW7, FGFR3, IDH2, JAK3, MET, NRAS, PIK3CA, SMAD4
Column: LIO2-10-e70094.nxml-TABLE_2-Second_mutation

Genes (49): AKT1, ALK, APC, ATM, BRAF, CDH1, CDKN2A, CSF1R, CTNNB1, EGFR, ERBB2, ERBB4, EZH2, FBXW7, FGFR1, FGFR2, FGFR3, FLT3, GNA11, GNAQ, GNAS, HNF1A, HRAS, IDH1, IDH2, JAK2, JAK3, KDR, KIT, KRAS, MET, MLH1, MPL, NOTCH1, NPM1, NRAS, PDGFRA, PIK3CA, PTEN, PTPN11, RB1, RET, SMAD4, SMARCB1, SMO, SRC, STK11, TP53, VHL
Column: LIO2-10-e70094-s001.docx-0-ABL1

Genes (20): AKT1, APC, EGFR, ERBB4, FBXW7, FGFR3, HRAS, IDH2, JAK3, KRAS, MET, NOTCH1, NRAS, PIK3CA, PTEN, RB1, RET, SMAD4, TP53, VHL
Column: LIO2-10-e70094-s001.docx-1-Mutation; LIO2-10-e70094-s001.docx-1-Mutation_1

Paper: PMC11791759
